Source: Rummagene, which extracts columns of genes from supplementary tables. Genes are given as human symbols even where the study used another organism, and not in the table's order.

Genes (37): CFHR3, ACTN2, CFHR1, TAS2R14, SLX1B, PRH1, GAGE12E, UPK3B, BOLA2B, NPIPB15, OPN1MW3, GAGE12F, ZDHHC11B, GRK1, GAGE2E, GAGE12B, GAGE2A, SPDYE14, GSTM1, NPIPA3, SPDYE15, FCGR3B, MRGPRX1, LGALS9C, PGA4, GAGE12J, CLEC18C, GAGE12C, TMSB15B, SPDYE13, GAGE12G, CT47B1, GPRIN2, MUC3B, GAGE12H, NPIPB13, CROCC
Column: 13059_2023_2995_MOESM2_ESM.xlsx-Table_S14-Table_S14_Copy_number_difference_of_protein-coding_and_SV-affected_genes_between_human_and_non-human_primates
Caption: More than 570 “non-syntenic” regions (~ **2**)  Additional file 2: Table S1. The large-scale SVs discovered by whole-genome alignment (PAV). Table S2. The large-scale SVs discovered by graph-based (minigraph). Table S3. The large-scale SVs discovered by read-mapping (PBSV). Table S4. The 238 validated large SVs. Table S5. The summary table of the disease-related or gene-related discrepant regions. Table S6. The gene differences between the two human reference genomes in 155 validated insertion and deletion large SVs. Table S7. Genotyping insertions and deletions on HPRC and HGSVC assemblies. Table S8. The GO enrichment of the genes in the 27 disease-related discrepant regions. Table S9. The three KLRC haplotypes identified from the 94 long-read genome assemblies. Table S10. The frequency of KLRC haplotype in the 94 long-read assemblies and in the inferred 1KG dataset. Table S11.The frequency of KLRC-haps in the different populations. Table S12.The frequency of the six SNVs in GnomAD and 1KG database. Table S13. The likelihood of the branch/branch-site models in PAML. Table S14. Copy number difference of protein-coding and SV-affected genes between human and non-human primates. Table S15. GC content of KLRC2&3 in different species. Table S16. The selection test on small sample size model

Paper: PMC10320979
